Source: Rummagene, which extracts columns of genes from supplementary tables. Genes are given as human symbols even where the study used another organism, and not in the table's order.

Genes (7): FGF7, CCL3, GAPDH, IL6, CCL4, CCL5, DAB2IP
Column: oncotarget-06-44346.nxml--Gene
Caption: RNA was extracted by Trizol reagent (Invitrogen, CA) according to the manufacturer's instructions. RNAs (**1**)  Primer sequences for quantitative PCRGAPDHERβDAB2IPHIF-2αVEGFaIL-6IFN-γCCL3CCL4CCL5IGF-1FGF-7

Paper: PMC4792561
